Source: Rummagene, which extracts columns of genes from supplementary tables. Genes are given as human symbols even where the study used another organism, and not in the table's order.

Genes (8): C12orf57, C2, C3, C4A, C5, C6, C7, C9
Column: pone.0082198.s002.xls-Appendix_S1-Unnamed_0
Caption: bp with 13 detected polymorphic sites, which included 11 base substitutions and two indels (**Table S1**)  Variable sites of aligned cpDNA sequences. (XLS)  Click here for additional data file

Paper: PMC3846898
